Source: Rummagene, which extracts columns of genes from supplementary tables. Genes are given as human symbols even where the study used another organism, and not in the table's order.

Genes (14): CYLD, DDX3X, DHX58, EYA4, IFIH1, IKBKE, IRF3, MAVS, NLRX1, PCBP2, PIN1, RIGI, RNF5, TBK1
Column: NIHMS846750-supplement-supp_table4.xlsx-RIG_I_APMS_txt-Unnamed_1
Caption: performed the global interactome analysis of RIG-I/IRF3 pathway members using affinity-purified mass spectrometry (AP-MS; **Supplementary Table 4**)

Genes (406): ACTC1, ACVR2A, ADAMTS2, ADAMTSL4, ADCK2, ADRA1B, AFF2, AFMID, AGTRAP, AHCTF1, AIG1, AIP, AKAP13, AKT1, ALDH3B2, ALOXE3, ALPK2, ANAPC2, ANKRD7, ANPEP, APC2, APEH, APOA1, APP, AQP4, ARAF, ARCN1, ARNT2, ATP6AP1, ATP6AP2, ATP6V0B, ATP6V0C, ATP6V0D1, ATP6V1A, ATP6V1B2, ATXN3, BCL3, BMPR1B, BPIFB6, BRWD3, C1QTNF9B, C1orf159, C2orf42, CAB39, CACNG4, CAD, CAMK2B, CANT1, CAPN10, CAPN6, CASP8AP2, CBLL1, CCDC74B, CCL13, CCPG1, CCT5, CD247, CD63, CD81, CDC42BPA, CDC42BPB, CDK10, CDK20, CDK4, CDKL5, CFLAR, CHAF1A, CHKA, CIT, CLK1, CLK3, CLOCK, CMTM4, CNKSR1, CNOT1, COL2A1, COPA, COPB2, COPG1, COQ8A, CREB1, CRHR1, CSE1L, CSMD3, CSNK1G2, CST9, CTSG, CTSW, CYLD, CYP2B6, DAPK2, DAPK3, DCLK1, DCLK2, DEDD, DHCR7, DIO1, DLG5, DORIP1, DRD1, DSP, DTX2, DUSP29, DUSP3, DYNC2I2, DYRK1B, EIF2AK2, EMID1, ENG, ENTPD8, EPHA7, EPHB2, EPHB4, EPS8L3, ERN2, EXOSC10, F13A1, FAM135A, FASN, FBXO44, FBXW4, FCN2, FER, FGA, FGF10, FGFR1, FGFR2, FGFR4, FKBP15, FKBP8, FLT3, FLT4, FNTB, FOLH1, FOXQ1, FPR1, FRK, FSCN1, FZD5, G6PC3, G6PD, GABBR1, GAK, GALNS, GCDH, GCK, GCNA, GJA8, GOPC, GP9, GPR62, GRK3, GRK5, GRK6, GRP, GSK3B, GSR, GUSB, H2BC13, H3-4, HAND2, HAPSTR1, HECTD1, HHATL, HIPK1, HIPK2, HIPK3, HPGD, HRAS, HSP90AA1, HSPB8, HTR2A, HUNK, IER3, IGFBP1, IGSF1, IKBKE, IL17B, IL17RA, IL27, IL36G, IL5RA, IL9R, IMMT, INSR, IRAK3, ITGA10, ITGA2B, ITGA3, JAK2, JUN, KCNE4, KCNJ11, KCNJ3, KCNK12, KCNMA1, KDM1A, KHSRP, KLK9, KPNB1, KSR2, LGI4, LIMK1, LIMS3, LMTK1, LNX2, LOC441239, LRRK1, LTK, MAD1L1, MAP1LC3C, MAP2K2, MAP2K3, MAP2K5, MAP3K11, MAP3K12, MAP4K4, MAPK1, MARK2, MCM2, MDM2, MED23, MIB1, MID1IP1, MINK1, MTOR, MVP, NACA, NADK, NAGK, NAGPA, NAPA, NDC80, NEK6, NFAT5, NFKBIA, NLGN4X, NPC1L1, NPY1R, NRBP1, NTRK1, NTRK2, NTSR1, NUDCD3, NUP153, NUP214, OR10H4, OR4M1, OR51F1, OR51T1, OSBPL6, OSER1, OSMR, OXSR1, PACSIN3, PAFAH2, PAK2, PAK3, PALM2AKAP2, PAM, PANK4, PBK, PCCB, PCK1, PCSK7, PDK3, PFKFB4, PHF2, PHF3, PICK1, PIK3R4, PIN1, PIP5K1C, PISD, PKD1, PLA2G2C, PLK3, PLK4, POLA1, POLD1, POLR1G, POMK, PPIF, PPP1R12C, PPP1R14D, PRDM9, PRKAB2, PRKACA, PRKAG2, PRKCD, PRKCI, PRPH2, PRSS35, PSENEN, PSMB8, PSMD1, PTGIR, PTMA, PTPMT1, PTPN11, PTPN23, PTPRM, PTPRN, PTS, PYCARD, RAB11B, RAB17, RABEP1, RACGAP1, RAD54L, RBCK1, RBM5, RING1, RNF167, ROCK1, ROGDI, ROR2, RPS10, RPS20, RPS6KA2, RRM2, RYK, RYR3, S100A13, SAE1, SCN1B, SCN3A, SCN8A, SCNN1G, SDK2, SF3A1, SGCA, SGK1, SIAH2, SIGMAR1, SIPA1L1, SLC24A1, SLC25A29, SLC48A1, SLC6A19, SMARCD3, SMG1, SNRNP70, SNRPA1, SNU13, SNW1, SPEN, ST6GALNAC6, STK31, STK39, STUB1, STX10, STX5, SUMO1, SUMO2, SUMO4, SYCE2, SYNGAP1, TAL2, TAOK1, TASL, TBC1D1, TBK1, TEAD3, TERF2, TERT, TFEC, TFRC, TLN2, TM7SF3, TNK2, TNPO3, TOP1MT, TPT1, TRDMT1, TRIM24, TRIM28, TRPV2, TRRAP, TSG101, TSPOAP1, TUBA4B, TUBB, TUBB3, TXK, TXNDC11, UBAC2, UBQLN4, UBR4, UBXN10, UCKL1, ULK3, UNCX, UPF1, USE1, VCF2, VCP, VEGFB, VPS16, VPS28, WDR18, XPO5, ZNF365, ZNF436, ZNF593, ZNF862
Column: NIHMS846750-supplement-supp_table3.xlsx-Tab1-Gene
Caption: Hits from our RNAi screens, a previously published influenza replication screen (**Supplementary Table 3 Tab 1**)

Genes (53): ADAMTSL4, ADCK2, AHCTF1, ATXN3, CAB39, CAPN10, CASP8AP2, CCDC74B, CCL13, CD63, CLK3, CMTM4, CNOT1, COPB2, CSE1L, DTX2, ERN2, EXOSC10, F13A1, FCN2, FGA, FPR1, HHATL, IMMT, KDM1A, KHSRP, KPNB1, MED23, PAFAH2, PCK1, PDK3, PFKFB4, PIN1, PISD, PKD1, POLR1G, PRSS35, RRM2, S100A13, SCNN1G, SDK2, SNW1, STUB1, TERF2, TERT, TFRC, TRIM24, TRRAP, TSG101, UCKL1, ULK3, VCP, VPS28
Column: NIHMS846750-supplement-supp_table3.xlsx-Tab2-Symbol
Caption: Hits from our RNAi screens, a previously published influenza replication screen (**Supplementary Table 3 Tab 1**)

Genes (25): ATXN3, CAB39, CAPN10, CASP8AP2, CCDC74B, CLK3, CMTM4, DTX2, FPR1, IMMT, KHSRP, PAFAH2, PCK1, PDK3, PFKFB4, PIN1, PRSS35, STUB1, TERF2, TRIM24, TRRAP, UCKL1, ULK3, VCP, VPS28
Column: NIHMS846750-supplement-supp_table3.xlsx-Tab3-Unnamed_0
Caption: Hits from our RNAi screens, a previously published influenza replication screen (**Supplementary Table 3 Tab 1**)

Paper: PMC5338947
